Paper: PMC6400289
Gene lists read by software from the paper's tables and supplementary files (Rummagene). Names were converted to human gene symbols, whatever the organism studied; row order is not kept.

Column: v1.xml-Table_1-Gene
Genes (14): CADPS, GRIK2, COPA, FLNA, HTR2C, AZIN1, GRIA3, COG3, GRIA4, KCNA1, ADARB1, GRIA2, GRIK1, GABRA3
